Paper: PMC11487425
Gene lists read by software from the paper's tables and supplementary files (Rummagene). Names were converted to human gene symbols, whatever the organism studied; row order is not kept.

Column: MD-016-D4MD00537F.nxml-Table_2-Kinase
Genes (7): CLK1 CLK2 CLK3 CLK4 DYRK1B DYRK2 DYRK3
